Paper: PMC11100403 (part 3 of 3)
Source: Rummagene, which extracts columns of genes from supplementary tables. Genes are given as human symbols even where the study used another organism, and not in the table's order.

Column: sj-xlsx-7-bbi-10.1177_11779322241251563.xlsx-SupplementaryTable07_ASO_C_T_re-Unnamed_8
Genes (30): EP300, PIK3R1, LYN, TP53, APP, HSPD1, JAK1, HSP90AA1, SERPINE2, HDAC1, GRB2, ERBB2, CUL3, NEDD4, FN1, TUBA1A, FGFR1, VHL, SRC, VIM, FYN, PTPN11, KIF14, STUB1, CTNNB1, RAC1, HLA-C, CAV1, ACTB, PINK1
